Source: Rummagene, which extracts columns of genes from supplementary tables. Genes are given as human symbols even where the study used another organism, and not in the table's order.

Genes (978): AAAS, ABL1, ABRAXAS1, ACD, ACTB, ACTL6A, ACTR1A, ACTR5, ACTR8, AFAP1, AGFG1, AGPAT3, AHCTF1, AJUBA, AK3, AKAP13, AKAP9, AKT1, AKT2, AKT3, ALMS1, AMD1, ANAPC1, ANAPC10, ANAPC11, ANAPC15, ANAPC16, ANAPC2, ANAPC4, ANAPC5, ANAPC7, ANKLE2, ANP32E, ANTXR1, AOC2, AOC3, AQR, ARPP19, ASF1A, ATM, ATR, ATRIP, AURKA, AURKB, B9D2, BABAM1, BABAM2, BANF1, BARD1, BIRC5, BLM, BLZF1, BORA, BRCA1, BRCA2, BRCC3, BRIP1, BTBD3, BTRC, BUB1, BUB1B, BUB3, C3orf62, C4A, CABIN1, CABLES1, CAD, CANT1, CBX3, CC2D1B, CCNA1, CCNA2, CCNB1, CCNB2, CCND1, CCND2, CCND3, CCNE1, CCNE2, CCNH, CCP110, CCSAP, CD24, CDA, CDC14A, CDC16, CDC20, CDC23, CDC25A, CDC25B, CDC25C, CDC26, CDC27, CDC42, CDC45, CDC6, CDC7, CDCA5, CDCA8, CDK1, CDK11A, CDK11B, CDK2, CDK4, CDK5RAP2, CDK6, CDK7, CDKN1A, CDKN1B, CDKN1C, CDKN2A, CDKN2B, CDKN2C, CDKN2D, CDKN3, CDT1, CENPA, CENPC, CENPE, CENPF, CENPH, CENPI, CENPK, CENPL, CENPM, CENPN, CENPO, CENPP, CENPQ, CENPS, CENPT, CENPU, CENPW, CENPX, CEP131, CEP135, CEP152, CEP164, CEP192, CEP20, CEP250, CEP290, CEP41, CEP43, CEP57, CEP63, CEP70, CEP72, CEP76, CEP78, CETN2, CHEK1, CHEK2, CHMP2A, CHMP2B, CHMP3, CHMP4A, CHMP4B, CHMP4C, CHMP6, CHMP7, CHTF18, CHTF8, CKAP5, CKS1B, CLASP1, CLASP2, CLIP1, CLSPN, CMPK1, CMPK2, CNEP1R1, CNIH4, CNTRL, COP1, COPS2, COPS3, COPS4, COPS5, COPS6, COPS7A, COPS7B, COPS8, CPAP, CRYBA1, CSNK1D, CSNK1E, CSNK2A1, CSNK2A2, CSNK2B, CTC1, CTDNEP1, CTPS1, CTPS2, CTR9, CUL1, CUL4A, CUL4B, CWC15, CYTH3, DBF4, DCK, DCLRE1A, DCLRE1B, DCP1A, DCTD, DCTN1, DCTN2, DCTN3, DCTN6, DDB1, DDB2, DEXI, DHFR, DHODH, DIDO1, DKC1, DMC1, DNA2, DNAJB6, DPYD, DPYS, DSCC1, DSN1, DSP, DTL, DTYMK, DUT, DYNC1H1, DYNC1I1, DYNC1I2, DYNC1LI1, DYNC1LI2, DYNLL1, DYNLL2, DYRK1A, E2F1, E2F2, E2F3, E2F4, E2F5, E2F6, ELP3, EMD, EME1, EME2, EML4, ENSA, ENTPD1, ENTPD3, ENTPD4, ENTPD5, ENTPD6, ENTPD8, ENTREP3, EP300, EP400, ERCC1, ERCC2, ERCC3, ERCC4, ERCC6, ERCC6L, ERCC8, ESCO1, ESCO2, ESPL1, EXO1, FAAP100, FAAP20, FAAP24, FAN1, FANCA, FANCB, FANCC, FANCD2, FANCE, FANCF, FANCG, FANCI, FANCL, FANCM, FBXL18, FBXL7, FBXO5, FBXW11, FEN1, FKBP6, FKBPL, FOXK2, FOXM1, FRS2, FXR1, FZR1, G3BP1, GAR1, GATA2, GDF15, GINS1, GINS2, GINS3, GINS4, GMNN, GOLGA2, GORASP1, GORASP2, GPS1, GRPEL1, GSE1, GSK3B, GSPT1, GTF2H1, GTF2H2, GTF2H3, GTF2H4, GTF2H5, GTF3C4, GTSE1, H1-0, H1-1, H1-2, H1-3, H1-4, H1-5, H2AB1, H2AC14, H2AC18, H2AC19, H2AC20, H2AC4, H2AC6, H2AC7, H2AC8, H2AJ, H2AX, H2AZ1, H2AZ2, H2BC1, H2BC10, H2BC11, H2BC12, H2BC12L, H2BC13, H2BC14, H2BC15, H2BC17, H2BC21, H2BC26, H2BC3, H2BC4, H2BC5, H2BC6, H2BC7, H2BC8, H2BC9, H3-3A, H3-3B, H3-4, H3C1, H3C10, H3C11, H3C12, H3C13, H3C14, H3C15, H3C2, H3C3, H3C4, H3C6, H3C7, H3C8, H4C1, H4C11, H4C12, H4C13, H4C14, H4C15, H4C2, H4C3, H4C4, H4C5, H4C6, H4C8, H4C9, HAUS1, HAUS2, HAUS3, HAUS4, HAUS5, HAUS6, HAUS7, HAUS8, HDAC1, HDAC8, HERC2, HIF1A, HIRA, HJURP, HMG20B, HMGA1, HMGA2, HMGN1, HMMR, HSP90AA1, HSP90AB1, HSPA2, HSPA8, HUS1, IFIT1, IFIT2, ILF2, INCENP, INO80, INO80B, INO80C, INO80D, INO80E, IST1, ISY1, ITGB3BP, ITPA, JAK2, JMJD1C, KAT5, KDM5B, KIAA0586, KIF18A, KIF20A, KIF23, KIF2A, KIF2B, KIF2C, KMT5A, KNL1, KNTC1, KPNB1, KRAS, LARP1, LARP7, LBR, LCMT1, LEMD2, LEMD3, LIG1, LIN37, LIN52, LIN54, LIN9, LMNA, LMNB1, LNP1, LPIN1, LPIN2, LPIN3, LRIF1, LYAR, LYN, MAD1L1, MAD2L1, MAPK1, MAPK3, MAPRE1, MASTL, MAU2, MAX, MCM10, MCM2, MCM3, MCM4, MCM5, MCM6, MCM7, MCM8, MCPH1, MCRS1, MDC1, MDM2, MDM4, MIS12, MIS18A, MIS18BP1, MLH1, MLH3, MLLT6, MNAT1, MND1, MORF4L2, MRE11, MRPL19, MRPS18B, MRPS2, MSH2, MSH3, MSH4, MSH5, MSH6, MSL1, MTPN, MUS81, MYBL2, MYC, MZT1, MZT2A, MZT2B, NBN, NCAPD2, NCAPD3, NCAPG, NCAPG2, NCAPH, NCAPH2, NCOA3, NCS1, NDC1, NDC80, NDE1, NDEL1, NEDD1, NEK2, NEK6, NEK7, NEK9, NFIA, NFIC, NFRKB, NHP2, NINL, NIPBL, NME1, NME1-NME2, NME2, NME3, NME4, NME5, NME6, NME7, NOP10, NOS1, NPM1, NSD2, NSL1, NT5C, NT5C1A, NT5C1B, NT5C2, NT5C3A, NT5E, NT5M, NUCKS1, NUDC, NUDCD2, NUDT2, NUDT4, NUF2, NUFIP2, NUMA1, NUP107, NUP133, NUP153, NUP155, NUP160, NUP188, NUP205, NUP210, NUP214, NUP35, NUP37, NUP42, NUP43, NUP50, NUP54, NUP58, NUP62, NUP85, NUP88, NUP93, NUP98, ODF2, OFD1, OIP5, OPN3, OPTN, ORC1, ORC2, ORC3, ORC4, ORC5, ORC6, PAFAH1B1, PAK1IP1, PALB2, PARP1, PARP2, PBK, PCBP4, PCF11, PCM1, PCNA, PCNT, PDS5A, PDS5B, PHF20, PHF8, PHLDA1, PIAS4, PIF1, PKMYT1, PLIN3, PLK1, PLK2, PLK4, PMF1, PMS2, PNP, PNPT1, POLA1, POLA2, POLD1, POLD2, POLD3, POLD4, POLE, POLE2, POLE3, POLE4, POLN, POLR1A, POLR1B, POLR1C, POLR1D, POLR1E, POLR1H, POLR2A, POLR2B, POLR2C, POLR2D, POLR2E, POLR2F, POLR2G, POLR2H, POLR2I, POLR2J, POLR2J2, POLR2J3, POLR2K, POLR2L, POLR3A, POLR3B, POLR3C, POLR3D, POLR3F, POLR3G, POLR3GL, POLR3H, POLR3K, POM121, POM121C, POT1, PPIE, PPME1, PPP1CB, PPP1CC, PPP1R12A, PPP1R12B, PPP2CA, PPP2CB, PPP2R1A, PPP2R1B, PPP2R2A, PPP2R2D, PPP2R3B, PPP2R5A, PPP2R5B, PPP2R5C, PPP2R5D, PPP2R5E, PPP6R3, PRC1, PRDM9, PRIM1, PRIM2, PRKACA, PRKAR2B, PRKCA, PRKCB, PRPF19, PSEN1, PSMA1, PSMA2, PSMA3, PSMA4, PSMA5, PSMA6, PSMA7, PSMA8, PSMB1, PSMB10, PSMB11, PSMB2, PSMB3, PSMB4, PSMB5, PSMB6, PSMB7, PSMB8, PSMB9, PSMC1, PSMC2, PSMC3, PSMC3IP, PSMC4, PSMC5, PSMC6, PSMD1, PSMD10, PSMD11, PSMD12, PSMD13, PSMD14, PSMD2, PSMD3, PSMD4, PSMD5, PSMD6, PSMD7, PSMD8, PSMD9, PSME1, PSME2, PSME3, PSME4, PSMF1, PTK6, PTMS, PTTG1, RAB1A, RAB1B, RAB2A, RAB3A, RAB8A, RAD1, RAD17, RAD18, RAD21, RAD23A, RAD23B, RAD50, RAD51, RAD51AP1, RAD51B, RAD51C, RAD51D, RAD52, RAD54B, RAD54L, RAD9A, RAD9B, RAE1, RAN, RANBP2, RANGAP1, RB1, RBBP4, RBBP7, RBBP8, RBL1, RBL2, RBX1, RCC1, RCC2, REC8, RFC1, RFC2, RFC3, RFC4, RFC5, RHEB, RHNO1, RMI1, RMI2, RNF168, RNF8, RPA1, RPA2, RPA3, RPA4, RPL13A, RPS27, RPS27A, RRM1, RRM2, RRM2B, RSF1, RTEL1, RUVBL1, RUVBL2, SDCCAG8, SEC13, SEH1L, SEM1, SET, SFI1, SFN, SGO1, SGO2, SINHCAF, SIRT2, SKA1, SKA2, SKP1, SKP2, SLC39A10, SLX1A, SLX1B, SLX4, SMARCA5, SMC1A, SMC1B, SMC2, SMC3, SMC4, SNUPN, SPAST, SPC24, SPC25, SPDL1, SPO11, SRC, SRSF3, SSBP1, SSNA1, STAG1, STAG2, STAG3, STN1, SUMO1, SUN1, SUN2, SYCE1, SYCE2, SYCE3, SYCP1, SYCP2, SYCP3, SYNE1, SYNE2, TAF9, TAOK1, TCEA1, TCERG1, TEN1, TERF1, TERF2, TERF2IP, TERT, TEX12, TEX15, TFDP1, TFDP2, TFPT, TICAM2, TINF2, TK1, TK2, TLE3, TMEM138, TMPO, TNPO1, TOB2, TOP1, TOP2A, TOP3A, TOP3B, TOPBP1, TP53, TP53BP1, TPR, TPX2, TROAP, TSC22D1, TUBA1A, TUBA1B, TUBA1C, TUBA3C, TUBA3D, TUBA3E, TUBA4A, TUBA4B, TUBA8, TUBAL3, TUBB, TUBB1, TUBB2A, TUBB2B, TUBB3, TUBB4A, TUBB4B, TUBB6, TUBB8, TUBB8B, TUBG1, TUBG2, TUBGCP2, TUBGCP3, TUBGCP4, TUBGCP5, TUBGCP6, TULP4, TXNRD1, TXNRD2, TYMP, TYMS, UBA52, UBB, UBC, UBE2B, UBE2C, UBE2D1, UBE2D3, UBE2E1, UBE2I, UBE2N, UBE2T, UBE2V2, UBN1, UCK1, UCK2, UCKL1, UIMC1, UMPS, UPB1, UPP1, UPP2, UPRT, USB1, USO1, USP1, USP6NL, USP7, UVSSA, VANGL1, VCL, VPS37C, VPS4A, VRK1, VRK2, WAPL, WDR48, WEE1, WIPF2, WRAP53, WRN, WWC1, XAB2, XPA, XPC, XPO1, XPO4, XRCC2, XRCC3, YWHAB, YWHAE, YWHAG, YWHAH, YWHAQ, YWHAZ, YY1, ZCCHC10, ZNF24, ZNF385A, ZNF593, ZNF830, ZNFX1, ZPBP, ZSCAN5A, ZW10, ZWILCH, ZWINT
Column: 41598_2025_21932_MOESM1_ESM.xlsx-Table_S1-Table_S1_DNA_replication_stress_features

Paper: PMC12575693
